Paper: PMC8011500
Gene lists read by software from the paper's tables and supplementary files (Rummagene). Names were converted to human gene symbols, whatever the organism studied; row order is not kept.

Column: Table_1.docx-0-id
Caption: Click here for additional data file
Genes (101): ATM BIRC3 BLNK BST2 CASP1 CCR8 CD101 CD244 CD247 CD274 CD6 CD74 CDH17 CLDN3 CTLA4 CTSW CXCL10 CXCL11 CXCL9 CXCR3 CYFIP2 ERAP1 FKBP10 GBP1 GNLY GZMB HAPLN3 HLA-A HLA-B HLA-C HLA-E HLA-F HLA-G HSH2D ICOS IDO1 IFI27 IFI35 IFIH1 IFIT3 IFIT5 IFNG IFT52 IL12RB1 IL15RA IL21R IL2RB IL2RG IL32 IL7 IL9R IRF1 IRF2 IRF8 IRF9 JAK2 KIR2DL4 KIR3DL2 KIR3DL3 KLRC2 KLRC3 LAG3 LEPROTL1 LY86 MAP3K5 MAX MICB MLF1 MTCH1 NCR3 NLRC5 NR1H3 NUB1 PEG10 PIGT PLSCR1 PRKAB2 PRKCB PSMB10 PSMB8 PSMB9 PSME1 PTK2B RABGEF1 SECTM1 SERINC3 SGMS1 SP100 STAT1 STAT2 TAP1 TAP2 TAPBP TIGIT TIMD4 TLR3 TNFRSF14 TRAFD1 TSC22D3 UBD ZBP1

Column: fonc-10-626912.nxml--id
Caption: were significantly associated with the prognosis of gastric cancer ( Figure 6A and Supplementary **Table 1**)  The results of multivariate Cox regression analysesLY86IL7CTSWNR1H3CCR8RABGEF1CYFIP2SERINC3TIMD4MAP3K5
Genes (10): CCR8 CTSW CYFIP2 IL7 LY86 MAP3K5 NR1H3 RABGEF1 SERINC3 TIMD4
